Paper: PMC9034607 (part 3 of 5)
Gene lists read by software from the paper's tables and supplementary files (Rummagene). Names were converted to human gene symbols, whatever the organism studied; row order is not kept.

Column: 12864_2022_8544_MOESM4_ESM.csv--Gene_ID
Caption: The early developmental switch regime produced testes at both 28 °C and **3**  Additional file 4: Table S3. Genes differentially expressed between the testes at 36 °C and testes at 28 °C from the early developmental switch regime sampled at stage 12. A log-fold change cut-off of − 1 to 1 and P-value cut-off of 0.01 was applied. The “direction” column indicates genes that were upregulated in the 28 °C testes compared with 36 °C testes (negative log-fold changes), and those that were upregulated in the 36 °C testes compared with 28 °C testes (positive log-fold changes)
Genes (1424): A1CF AAMP ABCA3 ABCC5 ABCD2 ABCE1 ABHD11 ABHD15 ABHD8 ABI2 ABRACL ACBD3 ACBD4 ACER2 ACMSD ACOT12 ACSL4 ACSL6 ACTR1A ADAM12 ADAMTS14 ADAMTS4 ADCY8 ADGRB2 ADGRD2 ADHFE1 ADIRF ADRA2B AFAP1 AFG2A AGAP3 AGBL3 AGMAT AGR2 AGTR2 AGXT2 AIDA AIRE AK5 AK7 AKAP13 AKAP8 AKIP1 ALCAM ALDH4A1 ALDOC ALG1 ALKAL2 ALKBH3 ALPK1 AMIGO2 AMPD2 AMPH AMT AMTN ANGPTL4 ANGPTL7 ANHX ANKDD1A ANKEF1 ANKIB1 ANKRD2 ANKRD29 ANKRD34B ANKRD45 ANKRD7 ANO4 ANXA1 ANXA2 AP3S1 AP4B1 APC2 APEH APOD APOE APOLD1 AQP3 ARAP1 ARFGEF3 ARGLU1 ARHGAP17 ARHGEF16 ARHGEF2 ARHGEF38 ARL1 ARL14EP ARL6IP4 ARPC2 ARPC5 ARSB ARSJ ASB1 ASCL3 ASL ATE1 ATOSB ATP12A ATP1A3 ATP1B4 ATP8A1 ATXN2 B3GNT8 B4GALNT3 B4GALT6 BAG2 BAIAP2L2 BBS4 BCAS1 BCL11B BCL2L12 BCL3 BCO2 BFSP2 BGLAP BIN1 BIN2 BLNK BLTP3A BMAL2 BNC2 BNIP1 BNIP3 BPIFB4 BPIFC BRCC3 BRD3 BRMS1L BSND BTAF1 BTBD19 BTBD6 BTF3 BTG1 BUD31 C1QL1 C1QL2 CA10 CABP1 CABP2 CACFD1 CACNA1S CACNA2D1 CACNB1 CACNB3 CACNG8 CADPS2 CALB1 CALCOCO2 CALR3 CAMK2N1 CAMK2N2 CAMSAP3 CAPG CAPN11 CAPN6 CAPRIN2 CATIP CATSPER3 CATSPER4 CATSPERE CBLN1 CBLN4 CBX7 CCBE1 CCDC102B CCDC15 CCDC159 CCDC17 CCDC171 CCDC180 CCDC28B CCDC62 CCDC63 CCDC68 CCDC80 CCK CCN2 CCNB2 CCND1 CCNI2 CCNJ CCNY CCSER1 CCSER2 CD101 CD180 CD247 CD38 CD3E CD6 CD63 CD96 CDC14A CDH1 CDH24 CDH26 CDK14 CDK5RAP3 CDK7 CDKN2C CDKN2D CEBPE CEBPZOS CEL CELF4 CELF5 CELSR2 CELSR3 CEND1 CENPH CENPM CENPS CEP112 CEP192 CEP295 CEP57L1 CEP63 CEP68 CEP72 CEP78 CEP95 CERCAM CERS1 CFAP144 CFAP157 CFAP263 CFAP54 CFAP92 CFAP99 CFD CFI CGA CHAF1A CHCHD7 CHD3 CHEK1 CHKA CHMP2B CHRDL1 CHRDL2 CHRNA2 CHRNA4 CHRNB4 CHRNG CHST1 CHST14 CIART CIB3 CIMAP1B CIMAP3 CIMIP2A CIPC CISD1 CLCN6 CLDN10 CLIC3 CLK4 CLN8 CLYBL CMBL CMTR1 CNBP CNDP1 CNIH2 CNPY2 CNTN1 COCH COL15A1 COL17A1 COL3A1 COL6A6 COL8A1 COMMD1 COMMD8 COPG1 COPS8 COQ2 COQ4 CORIN COTL1 CP CPLX3 CPNE8 CPNE9 CPT1B CPT1C CPTP CRB1 CREB3L3 CREG2 CRELD1 CRH CRIPT CROCC CRTC2 CSF2RB CSMD2 CSPP1 CSTF1 CTDSPL2 CTHRC1 CTIF CTNNA1 CTNNBIP1 CTSF CTSK CXCL14 CXXC4 CYLD CYRIB CYTIP DAP DAPK2 DARS1 DBH DBP DCLK2 DCLRE1A DCST2 DCUN1D4 DDAH1 DDN DDO DDR1 DDX3X DDX60 DENND1B DENND4A DEPDC7 DGKA DGKH DHRS12 DHX38 DHX40 DIRAS3 DISC1 DISP3 DLEC1 DLG4 DLX2 DMRT3 DNAAF11 DNAH17 DNAH2 DNAI1 DNAJB13 DNAJB14 DNAJC13 DNAJC16 DNAJC25 DNAJC9 DND1 DNER DNHD1 DOCK3 DOCK9 DOK4 DOK7 DPM2 DPYD DPYSL4 DRC10 DRC5 DRC8 DTWD2 DTYMK DUS2 DUSP15 DUSP19 DYNLRB1 DYNLRB2 DYRK3 DZIP1 EARS2 EBPL EDARADD EDRF1 EEF1E1 EFCAB6 EFEMP1 EFHC2 EFR3A EFR3B EGLN3 EHBP1 EHF EHHADH EIF2S1 EIF3L EIF4A3 EIF4E1B EIF6 ELAPOR2 ELMO1 ELP4 EMB EMCN EML1 EML2 EMP1 EN1 ENPP1 EOMES EPAS1 EPB41L1 EPB41L4A EPCAM EPHB2 EPHX1 ERBB4 ERCC1 ERH ERICH6 ESPNL ETAA1 ETFRF1 ETNK1 EVPL EVX1 EXO5 EXOC2 EXOC3L2 EXPH5 EXTL2 F10 F13B F2RL3 FA2H FABP3 FADS6 FAH FAM110C FAM114A1 FAM124A FAM131B FAM13C FAM171A1 FAM174A FAM187B FAM20A FAM222B FAM76A FAM76B FAM81A FAM89A FASTKD1 FBRS FBXL2 FBXO15 FBXO4 FBXW5 FBXW7 FDPS FDXR FEM1C FEN1 FER1L6 FES FGD3 FGD5 FHDC1 FHIP1B FHIT FHL2 FLRT2 FLT3 FN3KRP FNDC5 FNIP1 FOXF2 FOXJ1 FOXN1 FOXP2 FOXP4 FREM1 FRMD5 FRMPD1 FTCD FUS FUT4 FZD3 GABBR2 GABPB1 GABPB2 GABRA2 GABRA6 GABRD GABRR3 GAD1 GADD45A GALNT16 GALR3 GAS2 GASK1A GATAD1 GBGT1 GCA GCNT1 GCNT3 GDE1 GDF1 GDPD1 GDPD5 GEMIN6 GEMIN8 GFRA3 GGNBP2 GGPS1 GGT5 GHRHR GIGYF1 GJA1 GJB5 GJC2 GLDC GLI3 GLIS1 GLS GLT8D2 GMDS GNA13 GNAI1 GNB3 GNPNAT1 GPBAR1 GPD1L GPHA2 GPR15 GPR153 GPR20 GPR6 GRAMD4 GRB7 GRHL3 GRIK2 GRIK4 GRIN2A GRIP2 GRK7 GRM1 GRM3 GRPEL1 GRTP1 GSAP GSN GSX1 GTPBP3 GTPBP8 HAND1 HAP1 HAUS7 HCK HCN4 HCRT HDHD3 HDHD5 HEBP2 HEG1 HELB HERC3 HEXB HGF HGFAC HHIPL1 HIBCH HIC1 HID1 HIPK3 HMGB3 HMGXB3 HMGXB4 HMOX1 HORMAD1 HOXA13 HOXB8 HOXC6 HOXC8 HPDL HSBP1 HTR2A HTRA1 HYCC1 ICA1 ICA1L IER3IP1 IFT20 IGFALS IGFBP2 IGSF11 IGSF3 IGSF6 IKBKE IL10RA IL12RB1 IL15RA INAFM2 ING1 INPP5K INSM1 INSRR INTS3 INTS8 INTU IPO8 IQCH IRF5 IRF6 IRF9 ISM1 ITGA2 ITGA7 ITIH6 ITPKB ITPR1 ITPR2 ITPR3 IVNS1ABP IWS1 IYD JADE2 JAGN1 JAKMIP1 JARID2 JCHAIN JOSD1 JUN KANK1 KANK3 KANSL3 KAT2A KATNIP KCNC2 KCNE5 KCNH2 KCNIP2 KCNIP3 KCNIP4 KCNJ8 KCNK2 KCNK5 KCNQ3 KCNRG KCNV1 KCTD12 KDF1 KDM3B KDM4B KDM6B KGD4 KHDRBS3 KIAA1143 KIAA1614 KIAA1958 KIF17 KIF24 KIF6 KIFC3 KIRREL2 KLHL1 KLHL12 KLHL17 KLHL23 KLHL36 KMT2B KY KYAT1 KYAT3 LAMA5 LASP1 LCA5L LDLR LDLRAD2 LGALS3 LGALS4 LGR6 LHFPL7 LHX5 LIG4 LIMCH1 LIMK1 LIMS1 LIX1 LLGL2 LMAN1 LNX1 LPAR5 LPCAT2 LRCH2 LRCH3 LRFN2 LRP10 LRRC14B LRRC3C LRRC73 LRRC74A LRRK1 LRRN3 LRRN4CL LRTM2 LSP1 LTB4R LTC4S LTO1 LXN LYPD1 LYRM2 LYSMD3 LZTR1 MACF1 MAFB MAG MAGOH MALT1 MAMLD1 MAN1C1 MAN2A2 MANBA MAP1LC3B MAP3K12 MAP3K3 MAPK15 MAPRE3 MAST1 MATCAP2 MATN3 MBD4 MBD5 MCCC2 MCFD2 MCM3AP MCM9 MCOLN2 ME1 MED1 MED13 MED26 MEIOSIN METRN METTL15 MEX3D MFN1 MFNG MFRP MFSD6L MGAT1 MGAT5B MID1 MIMS1 MIPOL1 MIS12 MKNK1 MLKL MLST8 MLYCD MMD2 MMP15 MOGAT3 MORC2 MOV10 MPC2 MPPED1 MPZL2 MRAP2 MRPL19 MRPL53 MSL2 MSRB1 MSS51 MTF2 MTMR11 MUC5B MUSK MYBBP1A MYCN MYH7B MYL7 MYO1D MYO1F MYO1G MYO1H MYOM3 MYORG MYOT N4BP2L2 NAA16 NAA50 NARS2 NBEAL2 NBL1 NCALD NCF4 NCOA6 NDNF NDOR1 NDRG2 NDUFA12 NDUFV2 NDUFV3 NEB NECAB3 NEDD4 NEK10 NEK7 NEU1 NEURL1 NFAT5 NFATC1 NFATC2IP NGLY1 NHERF1 NIFK NKAP NME7 NMNAT3 NMRK1 NOL4L NOS2 NOS3 NPAS1 NPNT NPTX1 NRBF2 NRN1 NRP2 NRTN NSD1 NT5DC3 NTN4 NTN5 NTNG2 NTRK3 NUDT21 NUFIP2 NUP188 NUP50 OBSCN OBSL1 OCIAD2 ODAD3 OGDHL OIT3 OLFM3 OLFML3 OLIG2 OPHN1 OPLAH OPRK1 ORC5 OSBPL2 OSR2 OTX2 OXNAD1 P2RX2 P2RY11 P2RY6 P3H1 PAPSS1 PAQR9 PARP10 PARP2 PAWR PAX6 PCED1A PCGF2 PCNX2 PCP4L1 PCYOX1L PCYT1A PDCD1LG2 PDCL PDCL3 PDE1B PDE5A PDE6B PDE8A PDGFC PDGFRL PDK1 PDLIM3 PDZRN4 PECAM1 PEX10 PEX11A PEX26 PEX5L PEX7 PFDN4 PHACTR4 PHC1 PHLDB3 PHOX2A PHTF1 PHYHD1 PIDD1 PIGC PIK3R4 PIN1 PITX1 PKD1 PKDCC PKIG PLA2G4F PLA2R1 PLAC8 PLAGL2 PLB1 PLCD1 PLCL2 PLD4 PLEKHD1 PLEKHM1 PLIN2 PLK4 PLP2 PLPP3 PLPP7 PLPPR2 PLPPR4 PLXNC1 PLXND1 PMEL PMEPA1 PML PNKD PNKP PNPLA8 PNPT1 PODNL1 POFUT3 POGZ POLE3 POLG POLM POLR3GL POMC POMP POT1 POU2AF3 PPFIA4 PPHLN1 PPL PPP1R16A PPP1R21 PPP1R26 PRDM1 PRDX5 PRDX6 PRICKLE2 PRICKLE4 PRKACB PRKCA PROCR PROS1 PROSER2 PROX2 PRPF38A PRPF39 PRPSAP1 PRR22 PRR35 PRR5L PRRG2 PRSS16 PRSS35 PRSS57 PSMA6 PSMD3 PSMD7 PSMG1 PSRC1 PTCD3 PTCRA PTDSS1 PTGER1 PTGES2 PTHLH PTPDC1 PTPN3 PTPN5 PTPRC PTPRCAP PTPRJ PURA PUS10 PUS7L PYGB RAB18 RAB20 RAB36 RAB39A RAB42 RAB5C RAB6A RAB6B RABGGTA RAD51 RAD51AP1 RAD51C RAG1 RAI2 RALGAPB RANBP17 RAP1A RAP1B RAPGEFL1 RARB RARG RARS2 RASA3 RASAL2 RASGEF1A RASGEF1B RASSF10 RAX2 RBM8A RBMS1 RBMS2 RBP2 RBP3 RBP7 RBPMS2 RCAN1 RCAN2 RCBTB2 RECQL5 RELB RELL2 REM2 RFWD3 RFX6 RGS1 RGS10 RGS16 RHBDD3 RHBDF1 RHBDF2 RHO RHOBTB2 RHOT1 RIBC1 RIDA RIPOR3 RNF144B RNF145 RNF207 RNF208 RNF217 RNF223 RNFT2 RP1L1 RPA2 RPE65 RPGRIP1 RPH3AL RPIA RPL10A RPL14 RPL22 RPL27A RPL5 RPL7 RPL9 RPRD1B RPRD2 RPS13 RPS14 RPS6 RPS6KA5 RPS6KA6 RPSA RPUSD3 RRAS RRM2B RS1 RSAD2 RSU1 RTBDN RTN4R RUNDC3B S100A1 S100A11 S100A6 S1PR5 SACK1H SALL1 SAMD15 SAPCD1 SARNP SASH3 SATB1 SATB2 SAXO4 SCD SCLT1 SCN1B SCNN1B SCNN1G SCP2D1 SDC1 SDCBP2 SEC14L5 SEMA4C SEMA4F SEMA6A SEMA6C SEMA6D SERPINB5 SERPINE1 SERPINE2 SET SETDB1 SEZ6L2 SF3B6 SFN SFRP5 SH3BGRL SHANK1 SHH SIKE1 SIRT3 SIX2 SIX4 SKIC2 SKIDA1 SLC10A4 SLC10A7 SLC15A5 SLC16A8 SLC17A7 SLC1A4 SLC22A15 SLC24A3 SLC25A12 SLC25A16 SLC25A17 SLC25A18 SLC25A25 SLC25A28 SLC25A32 SLC25A53 SLC26A11 SLC26A4 SLC26A8 SLC30A8 SLC35D1 SLC35F3 SLC36A4 SLC38A10 SLC38A3 SLC38A4 SLC39A6 SLC43A1 SLC45A1 SLC4A2 SLC4A9 SLC5A5 SLC5A6 SLC6A17 SLC6A5 SLC8A3 SLCO1B3 SLCO4A1 SLITRK4 SMAD3 SMARCA1 SMCO1 SMIM14 SMIM19 SNAP91 SNAPC5 SNCA SNRPE SNU13 SNX16 SNX30 SNX7 SOCS2 SORBS1 SOST SOSTDC1 SOWAHA SOX21 SPATA16 SPATA33 SPATA4 SPATS2 SPC25 SPCS1 SPINT4 SPIRE2 SPRY1 SPTSSA SQSTM1 SRGN SRPX SRRM4 SRSF6 SSH1 SSTR5 SSUH2 ST6GALNAC6 ST8SIA2 STAR STARD5 STAT2 STAT6 STAU1 STEAP2 STIM1 STING1 STK11IP STK36 STK4 STMN2 STPG4 STRN STX11 SULT2B1 SUMO2 SURF2 SUSD4 SVIL SYAP1 SYBU SYCP2L SYK SYNDIG1 SYNE4 SYS1 TADA2B TAF1B TAF4B TAGLN TAP1 TARBP1 TBATA TBC1D2 TBC1D32 TBX21 TBX4 TC2N TCEANC2 TCF15 TDO2 TDP2 TECTA TEKT2 TENM1 TENT5A TEP1 TERF1 TES TESMIN TEX28 TEX30 TFAP2C TFAP2E TFPI TGFB1I1 TGM2 TH THADA THAP4 THAP8 THOC6 THRA TIA1 TIAL1 TIMMDC1 TIMP3 TIPARP TIPE1 TLE2 TLR5 TM4SF18 TM4SF5 TMC4 TMC5 TMCO4 TMED8 TMEM102 TMEM106A TMEM139 TMEM143 TMEM145 TMEM14A TMEM151B TMEM154 TMEM167B TMEM178A TMEM215 TMEM240 TMEM266 TMEM269 TMEM38A TMEM40 TMEM42 TMEM54 TMEM65 TMEM67 TMEM71 TMEM8B TMEM91 TMPRSS7 TMSB4X TMTC1 TMX3 TNFAIP6 TNFRSF11B TNFRSF18 TNFRSF6B TNFSF11 TP53BP2 TPPP TPRG1L TRA2A TRAFD1 TRH TRIB2 TRIM29 TRIM3 TRIM46 TRIM67 TRIM69 TRIM9 TRMT1L TRPA1 TRPC5 TRPM6 TRPV1 TRPV3 TSC22D1 TSGA13 TSKS TSPAN15 TSTD2 TTC12 TTC6 TTC7A TTI2 TUBAL3 TWF2 TXNDC11 TXNDC9 UBA7 UBAC2 UBE2D2 UBE2N UBE3D UBXN10 UBXN11 UCKL1 UMODL1 UNC13A UNC5B UNC80 UPK1A USP10 USP14 USP35 USP54 USPL1 UTP18 UTP23 VAMP4 VANGL2 VAX2 VDAC2 VEGFA VEGFD VEPH1 VEZT VIPR1 VSIG8 VSX1 VWC2 WDHD1 WDR37 WDR46 WDR54 WFIKKN1 WHAMM WIF1 WIPI1 WIZ WNT3A WNT4 WNT7B WSB1 WSCD1 XKR6 XPO1 XPO5 YBX1 YEATS4 ZACN ZBTB37 ZBTB47 ZBTB48 ZBTB6 ZC2HC1C ZCRB1 ZDHHC13 ZDHHC8 ZEB2 ZFAND1 ZFR ZFYVE21 ZFYVE27 ZMYND15 ZNF148 ZNF385D ZNF408 ZNF451 ZNF518A ZNF683 ZNF704 ZNF740 ZNF768 ZNF804A ZNF830 ZNRF2 ZPLD1 ZSWIM1

Column: 12864_2022_8544_MOESM11_ESM.csv--Gene_ID
Caption: the NF-κB pathway, NFKBIE and (e) GADD45A, an environmental stress response gene (Supplemental Table S**10**)  Additional file 11: Table S10. Genes differentially expressed between stage 9 up-switched ovotestes (early developmental switch regime) and stage 9 pre-switch ovaries at 36 °C (mid developmental switch regime). A log-fold change cut-off of − 1 to 1 and P-value cut-off of 0.01 was applied. The “direction” column indicates genes that were upregulated in the ovaries compared with ovotestes (negative log-fold changes), and those that were upregulated in ovotestes compared with ovaries (positive log-fold changes)
Genes (1881): AARSD1 ABCB5 ABCB9 ABCF1 ABCF3 ABHD12B ABHD15 ABHD4 ABI3 ABL2 ABLIM3 ACAA1 ACACA ACBD3 ACE ACE2 ACMSD ACP1 ACP2 ACP5 ACR ACSS1 ACTA2 ACTG2 ACTN2 ACTR1A ACTR2 ACVR2B ADAD1 ADAM10 ADAM17 ADAMTS10 ADAMTS15 ADARB2 ADCY3 ADCY4 ADCY5 ADGRA2 ADGRB1 ADGRG2 ADIPOQ ADM2 ADORA2B ADPRS ADSL AFAP1L2 AGBL3 AGK AGPAT1 AGR2 AGRP AGTR1 AIF1 AK9 AKAP13 AKAP14 AKAP5 AKNA AKNAD1 AKR1D1 ALAS1 ALDH1A3 ALDH6A1 ALKBH8 AMDHD1 AMER1 AMN ANAPC15 ANGEL2 ANGPTL4 ANKAR ANKRD1 ANKRD23 ANKRD34A ANKRD42 ANKRD6 ANKRD65 ANKS4B ANLN ANOS1 ANP32B ANXA5 ANXA9 AP1G2 AP2M1 AP4S1 AP5M1 APCDD1 APEX1 APEX2 APIP APLNR APLP2 APMAP APOA1 APOE APP AQP3 ARAP3 ARF1 ARF4 ARF6 ARHGAP20 ARHGEF12 ARHGEF2 ARHGEF38 ARID3B ARID5B ARL14EPL ARL5B ARL6IP1 ARL6IP4 ARPP21 ARRDC2 ARRDC3 ARRDC4 ARSI ARSK ASB18 ASB4 ASF1B ASIC3 ATF3 ATF6B ATF7 ATG4B ATG4C ATOSB ATP13A1 ATP1A3 ATP1B3 ATP2A1 ATP2B3 ATP6AP1 ATP6V0C ATP6V1A ATP6V1C2 ATP8A2 ATP8B1 ATPAF1 AVL9 AXDND1 AZI2 B2M B3GNT5 B4GALNT3 B4GALNT4 B4GALT5 B9D2 BACH1 BAZ1B BBOF1 BBS7 BCAP31 BCAS3 BCL11B BCL2 BCL3 BCO1 BDNF BEGAIN BEST3 BEST4 BHLHE40 BICC1 BICDL1 BIN3 BLVRA BMP3 BMS1 BNIP3L BORCS6 BPNT1 BPNT2 BRD8 BRDT BRF1 BRF2 BRINP2 BRINP3 BRMS1 BRSK2 BSND BSPRY BTBD18 BTBD7 BUD13 C1QA C1QB C1QC C1QL2 C1QTNF12 C1QTNF3 C2CD3 C2CD4D C9 CA11 CACNA1B CACNB4 CACTIN CADM2 CADPS CALHM6 CALM1 CALML4 CAMK1 CAMK2B CAMK2N1 CAMSAP2 CAPRIN1 CAPRIN2 CAPS CAPZA1 CAPZA2 CARM1 CASP2 CASP6 CASQ1 CATSPERH CATSPERT CAV1 CBFB CBLN1 CBX1 CBX3 CBX4 CCAR2 CCBE1 CCDC117 CCDC136 CCDC141 CCDC142 CCDC146 CCDC148 CCDC149 CCDC150 CCDC152 CCDC167 CCDC178 CCDC181 CCDC185 CCDC25 CCDC27 CCDC3 CCDC39 CCDC43 CCDC47 CCDC57 CCDC60 CCDC68 CCDC82 CCHCR1 CCL28 CCN1 CCN2 CCNA2 CCNB1 CCNI2 CCNYL1 CCR7 CCSER2 CD101 CD164 CD180 CD247 CD320 CD34 CD37 CD44 CD63 CD74 CD79B CD8A CD96 CDA CDC40 CDC42EP3 CDC73 CDCA3 CDCA5 CDH24 CDH6 CDK2AP2 CDK4 CDK7 CDKAL1 CDON CEBPD CELSR1 CENPE CENPM CEP57L1 CERCAM CERS3 CFAP161 CFAP184 CFAP44 CFAP45 CFAP73 CFAP74 CFD CFDP1 CGGBP1 CGNL1 CHAT CHD2 CHD3 CHKB CHMP4B CHMP4C CHORDC1 CHPF CHRDL1 CHRFAM7A CHRM3 CHRM5 CHRNA1 CHRNB1 CHRNB4 CHRNE CHST2 CIART CIB2 CKAP4 CLCF1 CLCN6 CLDN16 CLDND1 CLEC14A CLGN CLN5 CLPTM1 CLPX CLSTN2 CLTRN CLVS2 CMBL CMKLR1 CMSS1 CMTM6 CNGA2 CNGB1 CNIH1 CNIH2 CNKSR1 CNKSR3 CNN3 CNNM2 CNOT7 CNPY1 CNTN1 COL12A1 COL15A1 COL1A2 COL21A1 COL28A1 COL9A1 COL9A3 COLGALT1 COLGALT2 COMMD4 COPA COPB2 CORIN CPAP CPEB3 CPEB4 CPLX3 CPLX4 CPM CPNE7 CPNE9 CPVL CPXM2 CRACD CREG1 CRH CRISPLD1 CRTAM CRTAP CRYBA1 CRYL1 CS CSDE1 CSF1 CSF1R CSK CSMD1 CSNK1A1 CTBP2 CTDP1 CTDSP2 CTDSPL2 CTHRC1 CTNNA1 CTSA CTSB CTSH CTSO CTSW CUL4B CUL5 CWC15 CWC22 CXCR4 CYGB CYSRT1 CYTIP DAAM1 DAD1 DAZAP2 DBX2 DCBLD1 DCC DCDC2 DCK DCP2 DCTD DCUN1D1 DCUN1D3 DDB2 DDRGK1 DDX1 DDX10 DDX24 DDX4 DDX43 DDX54 DECR1 DEF6 DENND2B DENND2D DEUP1 DGKG DHRS7 DHRS7C DHX35 DHX38 DIAPH3 DIPK1C DIRAS2 DIS3L DISP3 DIXDC1 DKK2 DKKL1 DLX6 DMC1 DMPK DNAAF3 DNAH10 DNAH12 DNAH6 DNAI1 DNAI3 DNAI4 DNAJA2 DNAJB11 DNAJB12 DNAJB13 DNAJB9 DNAJC12 DNAJC17 DNAJC25 DNAJC30 DNAJC6 DNASE2 DNASE2B DNTT DOCK3 DOK2 DOLK DPAGT1 DPP3 DPP4 DPY19L4 DPYS DRC8 DRC9 DSCAML1 DSEL DTWD1 DUSP1 DUSP23 DUSP3 DUSP8 DUSP9 DYDC1 DYM DYNC1I1 DYNC1LI2 DYTN DZIP1L EBAG9 ECT2 EDC3 EEF1E1 EEF2K EEFSEC EFCAB6 EFCAB9 EFEMP1 EFEMP2 EFNA3 EFNB2 EFTUD2 EGR3 EHD4 EHF EIF3C EIF4A1 EIF4A3 EIF4E2 EIF4G2 EIF6 ELAVL2 ELF1 ELMOD3 ELOVL1 ELOVL6 EMC2 EMC9 EMILIN1 EMX2 ENO3 ENO4 ENPP6 ENTPD6 ENTREP2 EPAS1 EPDR1 EPHB4 EPHX2 EPHX3 EPHX4 EPN2 EPS8 EPS8L2 EPS8L3 ERBB3 ERBB4 EREG ERGIC1 ERI1 ERICH3 ERMN ERMP1 ERO1B ERP44 ESM1 ESYT1 ETFRF1 EVA1A EVA1B EXD3 EXO5 EXOC7 EXOC8 EXOSC3 EXOSC7 EXTL2 EXTL3 EZH2 EZR F2R FADS1 FAIM2 FAM107A FAM135A FAM149A FAM151B FAM161B FAM163A FAM171B FAM181A FAM186A FAM217A FAM221B FAM229A FAM237A FAM32A FAM3D FAM78B FAM81B FAM89A FANCF FAP FARP1 FARP2 FAT3 FAXC FBLN5 FBN1 FBN2 FBN3 FBXL16 FBXL20 FBXO4 FBXO47 FBXW11 FCER1G FCHO1 FCHSD1 FDX1 FEM1A FEM1B FGD1 FGF2 FGF9 FGFBP3 FGFR3 FHAD1 FHL3 FJX1 FKBP1B FKBP5 FKBP9 FLCN FLI1 FLII FLOT2 FLRT2 FLT1 FMOD FN1 FOSL2 FOXJ2 FOXK2 FOXO3 FOXR1 FREM1 FREM3 FRMD3 FRMD5 FRRS1L FRS2 FSCN1 FSTL1 FTSJ3 FUNDC1 FUT4 FUZ FXR2 FZD1 FZD2 FZD3 FZD6 FZR1 G6PC3 GABPA GABRG3 GAD1 GADD45G GALNT10 GALNT13 GALNT18 GALNT9 GAS1 GASK1B GATD1 GCA GCNT3 GDF15 GDF2 GFI1 GFI1B GGNBP2 GGT1 GGT5 GHR GHRHR GHSR GIGYF1 GIPR GLDN GLRB GLT1D1 GM2A GMDS GMPR GNA11 GNAL GNAO1 GNG12 GNG4 GNL1 GNL3 GNL3L GNS GOLPH3 GPA33 GPATCH11 GPATCH4 GPC3 GPC4 GPHRB GPLD1 GPR137B GPR158 GPR161 GPR37L1 GPR39 GPR6 GPR63 GPR84 GPR85 GPS2 GPX8 GRB2 GREB1L GRK1 GRK5 GRM1 GRM3 GRN GRWD1 GSDMA GSG1 GSX1 GTF2E1 GUCY1B1 GXYLT1 GYPC GYS1 HABP2 HABP4 HACL2 HADH HAO2 HAPLN3 HAUS4 HBEGF HCN4 HEBP1 HENMT1 HERC2 HERPUD1 HHATL HIC1 HIF3A HIPK4 HIRIP3 HM13 HMG20A HMGB1 HMGN1 HMOX1 HNRNPR HNRNPUL2 HOMER1 HOXB13 HOXC10 HOXD3 HOXD4 HOXD8 HPSE2 HSPA12B HSPA13 HSPA4 HSPA9 HSPB6 HSPBAP1 HTRA3 HUNK HUS1 IARS1 IBSP ICMT ICOSLG IDNK IFNGR2 IFT27 IFT74 IGF1R IGF2BP1 IGF2R IGFBP3 IGFBPL1 IGSF11 IGSF6 IGSF9B IHO1 IK IKZF2 IL10RA IL12RB1 IL17B IL17RB IL23A IL6ST IL7R ILF3 ILKAP IMPA1 INA INCENP INF2 INPP5J INSC INSM1 INTS8 IPO11 IPO5 IQCH IQUB IRF3 IRF4 IRS2 IRX1 ISY1 ITFG1 ITGA3 ITGA8 ITGA9 ITM2B ITPK1 ITPKA ITPR2 ITPR3 ITPRID1 ITPRIPL2 IZUMO1 IZUMO3 IZUMO4 JAKMIP2 JAM3 JKAMP JMJD6 JUND KATNAL2 KBTBD2 KCNF1 KCNG1 KCNH2 KCNIP3 KCNJ15 KCNJ8 KCNMA1 KCNMB1 KCNN1 KCNN4 KCNQ2 KCTD10 KCTD4 KCTD8 KDELR2 KDM5C KHK KHNYN KIAA0930 KIAA1191 KIAA1217 KIAA1671 KIF20A KIF21A KIF22 KIF24 KIF5A KIF7 KIN KIRREL3 KL KLF11 KLF6 KLHDC8A KLHL12 KLHL2 KLHL27 KLHL29 KLHL32 KMT2C KPNA2 KRAS KREMEN2 LAD1 LAMA5 LAMB4 LAMP2 LANCL1 LAP3 LAPTM4A LAS1L LBX2 LCLAT1 LCORL LDAF1 LEKR1 LEPROTL1 LGALS3 LGALS3BP LGALS4 LGALSL LGI2 LGI3 LHFPL2 LHFPL6 LIFR LIMS1 LIN52 LIN7A LINS1 LIX1L LMNB1 LNX2 LONP2 LONRF3 LOX LOXHD1 LPAR2 LPP LRATD2 LRIG2 LRP12 LRPPRC LRRC23 LRRC31 LRRC57 LRRC63 LRRC74A LRRC8C LRRIQ4 LRRTM4 LSM14B LUZP2 LVRN LYSMD4 LZTS1 M6PR MACROD1 MAD2L1 MAG MAGT1 MAL MAL2 MAN1C1 MANSC1 MAP1A MAP1B MAP2K1 MAP2K3 MAP3K9 MAP6 MAP7D2 MAPK1 MAPK10 MAPK13 MAPK1IP1L MARVELD1 MBD1 MBOAT7 MBTPS2 MCEE MCFD2 MCM2 MCM6 MCOLN1 MED10 MED19 MED20 MEGF11 MEGF9 MEIOC MEIOSIN MEMO1 MET METRNL METTL21A METTL22 MFSD12 MFSD2A MGAT1 MGP MGST1 MICAL2 MICALL1 MID1IP1 MIEF1 MIER2 MIGA2 MINDY4B MIS12 MLPH MMD MMEL1 MMP19 MMP2 MMP24 MND1 MOB3C MORC1 MORN2 MOSPD2 MOXD1 MPI MPND MPPED1 MRAS MRM1 MROH7 MRPL17 MRPL3 MRPL57 MRPS5 MSTO1 MSX2 MTCL1 MTMR11 MTMR7 MTO1 MTPN MTSS1 MTUS1 MUS81 MXD4 MYADM MYB MYCBPAP MYCT1 MYO1D MYORG MYRFL MYSM1 MZT1 NAA50 NABP2 NADK2 NALCN NANS NAPG NAV3 NBEA NCAPD2 NCF1 NCK2 NCKAP5 NCLN NCMAP NCOR2 NDE1 NDFIP1 NEFL NEGR1 NEK10 NEK11 NEMF NETO2 NEURL2 NEXMIF NFASC NFATC2 NFE2L1 NFIC NFS1 NGLY1 NHERF2 NHLRC3 NID1 NID2 NIPAL3 NIT1 NKAIN4 NKAP NKIRAS1 NMBR NME3 NME9 NMT1 NMU NOC2L NOC4L NOCT NOP10 NOP56 NOVA1 NOX4 NPAS4 NPB NPC2 NPHS1 NPHS2 NPLOC4 NPY1R NR4A1 NR4A3 NR5A1 NRN1 NSRP1 NSUN4 NSUN5 NT5DC2 NTAN1 NUDT1 NUFIP1 NUP43 NXPH1 NXPH4 OARD1 OAT OBSCN OCLN ODF1 OGDH OGDHL OGG1 OGN OLFML2B OPLAH OPN3 OPRL1 ORMDL2 OSBPL10 OSGIN1 OSR1 OSR2 OSTC OTUD4 OTUD7A OTULIN OTX2 OVCH2 OXCT1 P2RX2 P2RX3 P2RY11 P2RY8 P3H3 P3H4 P4HA1 PAK1 PAK1IP1 PANK1 PANX1 PAOX PAQR8 PARL PARM1 PARP8 PARVB PAWR PAX5 PBRM1 PCDH9 PCGF1 PCK1 PCNP PCNX2 PCP4 PCSK4 PCYOX1 PDAP1 PDCD7 PDE4C PDE7A PDGFA PDGFB PDGFD PDGFRA PDHX PDP1 PDXDC1 PDXK PDZK1IP1 PEA15 PECAM1 PELP1 PEMT PES1 PEX13 PFKFB3 PFN2 PFN4 PGAP3 PGBD5 PGM1 PGM5 PGRMC1 PGRMC2 PHAX PHC3 PHEX PHYHIP PI4K2A PIDD1 PIEZO2 PIGU PIK3CB PIMREG PIP4P2 PKD1 PKD2L2 PKP2 PKP3 PLA2R1 PLAC8 PLAG1 PLCB1 PLCB2 PLCE1 PLCL1 PLEKHA1 PLEKHA7 PLEKHG2 PLIN2 PLK4 PLOD3 PLPP1 PLPP2 PLPP3 PLPP5 PLPPR1 PLS1 PLSCR3 PLXDC2 PLXNB2 PMEL PMEPA1 PMFBP1 PNKD PNMT PNPLA7 PODNL1 POFUT1 POFUT4 POLH POLR1B POSTN POT1 POU2F2 POU2F3 POU3F3 PP2D1 PPIC PPIF PPP1CB PPP1R36 PPP1R42 PPP2CA PPP2CB PPP2R1A PPP4C PPP6R1 PRAF2 PRCP PRDX1 PRELP PRKAA2 PRKCZ PRKD3 PRMT1 PROC PROSER2 PRPF19 PRR11 PRRG3 PSAP PSAT1 PSD PSMD1 PSMD13 PSMD7 PSME4 PTGER3 PTMS PTPN18 PTPN6 PTPRF PTPRN2 PTX3 PYGL PYGM PYGO1 QPCT QRICH2 QSOX1 RAB11FIP3 RAB11FIP4 RAB2B RAB3GAP2 RAB40B RAB42 RAB5A RAB5B RAB9B RABAC1 RABL3 RAC1 RAC2 RAD51 RAE1 RAG1 RALYL RAMP1 RANGRF RAP1A RAP1GAP2 RAP1GDS1 RAP2B RAP2C RARRES1 RASA4B RASAL1 RASAL2 RASGEF1A RASSF5 RBBP8 RBM19 RBM20 RBM26 RBM47 RBMS1 RBPMS RCC1L RCC2 RECK REEP1 REM2 RET REXO1 REXO4 REXO5 RFESD RFX1 RFX7 RGMA RGS6 RGS7 RHCG RHOJ RHOV RHPN2 RIBC2 RILPL1 RIMS1 RIN2 RIN3 RINT1 RIPK3 RLF RMDN2 RNASEH2A RNASEH2B RNF114 RNF150 RNF152 RNF170 RNF181 RNF182 RNF185 RNF186 RNF2 RNF223 RNF32 RNF39 RNF4 RNF8 RNH1 RNPEPL1 RNPS1 ROCK2 ROR2 RORB RPA3 RPL26L1 RPL7L1 RPLP1 RPN1 RPS6KA2 RPS6KA5 RPUSD1 RRAGD RREB1 RRM2 RRM2B RRP15 RRP1B RSF1 RSL1D1 RSPH1 RSPH9 RSPO2 RSRC1 RUNDC1 RYR2 SACK1D SACK1F SALL4 SAMD4B SAP30BP SAPCD1 SAR1B SASH3 SCAF4 SCAMP5 SCARF1 SCCPDH SCD SCEL SCFD2 SCG2 SCGN SCMH1 SCN1B SCN3B SCRN2 SDC2 SDCCAG8 SDHAF3 SEBOX SEC11C SEC14L2 SEC23IP SEC24C SEC61A1 SEC62 SEMA3D SEMA4G SERINC3 SERP1 SERPINF1 SET SETD1B SETD4 SEZ6L SGCA SGO2 SGPL1 SGTB SH2B2 SH3BGRL SH3BP5L SHBG SHISA2 SHISA5 SHMT2 SHTN1 SIGIRR SIGMAR1 SIK1 SIPA1 SKA2 SKIC2 SKIC3 SLC10A4 SLC12A1 SLC12A3 SLC12A4 SLC12A6 SLC12A8 SLC13A2 SLC15A2 SLC16A1 SLC16A12 SLC16A14 SLC16A4 SLC16A8 SLC17A9 SLC18A2 SLC24A5 SLC25A10 SLC25A18 SLC25A20 SLC25A31 SLC25A38 SLC25A4 SLC25A40 SLC25A45 SLC25A47 SLC26A4 SLC26A8 SLC26A9 SLC27A1 SLC2A1 SLC2A10 SLC2A13 SLC30A4 SLC30A5 SLC30A7 SLC31A2 SLC35A4 SLC35B2 SLC35D3 SLC35F3 SLC35F6 SLC38A4 SLC39A14 SLC39A3 SLC39A6 SLC39A8 SLC41A3 SLC45A1 SLC47A1 SLC4A11 SLC4A1AP SLC4A3 SLC4A8 SLC52A2 SLC52A3 SLC6A17 SLC6A2 SLC6A7 SLC7A11 SLC7A6 SLC7A8 SLC7A9 SLC9A3 SLIT2 SLITRK6 SLX1A SMAD3 SMAD4 SMARCA1 SMARCAL1 SMC1B SMC2 SMG7 SMIM3 SMIM5 SNAI2 SNRNP48 SNRPA SNTB1 SNTN SNX16 SNX27 SNX29 SOAT1 SOD2 SOD3 SORBS2 SORCS2 SOS2 SOX18 SOX2 SOX21 SOX4 SP9 SPA17 SPAG8 SPART SPATA13 SPDEF SPEN SPG11 SPIDR SPINK2 SPIRE2 SPN SPOCD1 SPOCK1 SPOCK2 SPOUT1 SPPL2A SPPL2B SPRYD4 SPRYD7 SPSB1 SPTBN2 SPTBN5 SPTLC1 SPTSSA SQOR SRD5A2 SRGAP3 SRM SRRM2 SRSF10 SRSF3 SSR1 SSR3 SSRP1 SSTR2 SSTR5 SSX2IP ST14 STAB1 STAC STARD13 STAT1 STAT6 STMN3 STOML2 STPG4 STRIP1 STRIP2 STT3A STX8 SULT2B1 SUMO1 SUPT7L SURF2 SV2C SYCE2 SYCN SYCP1 SYNE2 SYNGR1 SYNM SYP SYS1 SYT15 SYT3 SYT7 SYTL1 SYTL3 SYTL5 TAB2 TAF11 TAF12 TAFA4 TAGLN TAMALIN TBC1D30 TBC1D32 TBCA TBCE TBL2 TBX4 TBX6 TC2N TCAP TCF19 TCF3 TCF7L2 TCN2 TCOF1 TCTA TDRD1 TDRD6 TDRKH TDRP TEK TEKT1 TEKT4 TENM2 TENT4B TERF2 TES TESK2 TET2 TEX261 TFCP2L1 TFDP2 TFR2 TGFBI TGFBR2 TGM2 TGOLN2 THBS3 THG1L THOC6 THSD7A THY1 TIAM2 TIMP2 TINAGL1 TIPE3 TK1 TLCD5 TLK2 TLR2 TM2D3 TM4SF5 TM9SF1 TMBIM6 TMC3 TMC4 TMC5 TMED10 TMED2 TMED5 TMED6 TMED9 TMEM100 TMEM106C TMEM108 TMEM109 TMEM125 TMEM139 TMEM150C TMEM165 TMEM167A TMEM170B TMEM178A TMEM181 TMEM209 TMEM215 TMEM240 TMEM244 TMEM26 TMEM33 TMEM41A TMEM50A TMEM59 TMEM61 TMEM63C TMEM80 TMEM9 TMEM91 TMEM98 TMEM9B TMIE TMTC2 TMX3 TNFRSF21 TNFSF10 TNK1 TNNT1 TNNT2 TNRC6A TNRC6C TNS2 TOM1L2 TOP1MT TOPORS TOR1B TOR2A TOR3A TOR4A TOX3 TPH2 TPM3 TPPP3 TPST2 TRADD TRAF3IP2 TRAK2 TRAPPC3L TRAPPC9 TREH TRERF1 TRIL TRIM54 TRIM59 TRIM62 TRIM63 TRIM9 TRIQK TRMT10B TRMT2A TRMU TRPA1 TRPM3 TRUB2 TSACC TSGA10 TSNAXIP1 TSPAN16 TSPAN17 TSPAN3 TSPAN31 TSPAN4 TSPAN6 TSPOAP1 TTC13 TTC24 TTC28 TTC29 TTC9 TTC9B TTI1 TTI2 TTLL2 TTLL5 TTLL6 TTYH1 TTYH3 TULP2 TWF1 TWIST1 TWIST2 TXLNA TXLNB TXNDC5 TXNIP TYMP TYW5 UBA2 UBAP1L UBASH3A UBE2B UBE2H UBE2U UBE2W UBQLN1 UFM1 UGGT1 UMODL1 UNC119B UNC13B UNC5A UNC80 UNC93A UPK1A UPK1B UPP2 USO1 USP10 USP22 USP30 USP35 USP36 UTRN UTS2R UVSSA VANGL1 VASN VAT1L VAV1 VAV3 VDR VGLL2 VGLL4 VILL VIM VPS13C VPS13D VPS26A VPS41 VSIG10L2 VSTM4 VWA7 VWC2 VWF WASF1 WDR11 WDR25 WDR41 WDR46 WDR48 WDR6 WDR82 WFDC3 WIPI1 WLS WNT2B WRNIP1 WTAP XDH XPOT XPR1 XRCC5 XYLT2 YARS1 YBX2 YIPF5 YWHAB YWHAQ ZBTB35 ZBTB6 ZBTB7C ZC2HC1A ZC3H10 ZC3H15 ZC3H3 ZC3HC1 ZCCHC17 ZCCHC7 ZDBF2 ZDHHC2 ZDHHC3 ZFR2 ZFTRAF1 ZHX2 ZHX3 ZIC2 ZMAT4 ZNF148 ZNF341 ZNF346 ZNF385C ZNF516 ZNF518A ZNF541 ZNF668 ZNF683 ZNF804A ZNF865 ZP2 ZPLD1 ZWILCH ZYX
